Paper: PMC13559636
Gene lists read by software from the paper's tables and supplementary files (Rummagene). Names were converted to human gene symbols, whatever the organism studied; row order is not kept.

Column: tcr-15-08-613-supplementary.pdf-0-Gene
Genes (109): ABCA12, ABCA6, ACAN, ADRB2, AHSG, ALX1, APBB2, ARRB1, ATP8B3, AVPR2, AZIN2, B3GALNT1, B3GNT3, B4GALNT1, B4GALT4, BARX2, BCAN, C11orf24, CA4, CAV1, CAV2, CAV3, CBFA2T3, CD33, CHAC1, CHPF, CLIC5, CLSPN, CNTNAP2, CREG2, CRHBP, CTLA4, DAPK2, DEFB1, DOCK4, DUSP26, ELAPOR1, ERO1A, ESCO2, F2, F2RL1, FGD3, FGFR2, FURIN, GALNT14, GALNT4, GDF15, GFRA1, GFY, GIMAP1, GIMAP7, GIMAP8, GNPNAT1, GOLM1, GPC3, HLA-DRA, HLA-DRB5, HS3ST3A1, IGFBP1, KCNA5, KIF20A, KPNA2, LARGE2, LST1, MAP6, MFNG, MMP14, MS4A7, MUC16, MUC2, MUCL1, NDRG2, NLRP5, NTSR1, PCSK9, PDGFB, PERP, PKMYT1, POLQ, POSTN, PRAME, PRCD, PRKCE, PTGDS, PTGFRN, PTHLH, PTPRN, RAB3B, RASSF2, RGS20, RHOD, RIC3, RTN1, RUSC1, SDCBP2, SELENOI, SLC1A6, SLC2A1, SLC39A11, SPRR3, STEAP2, SYNE1, TMED3, TPPP, VCAN, VGF, WNT3A, WNT7A, ZG16
